Paper: PMC8315800
Source: Rummagene, which extracts columns of genes from supplementary tables. Genes are given as human symbols even where the study used another organism, and not in the table's order.

Column: elife-64960-supp2.xlsx-Sheet1-Western_blotting
Caption: for 1 hr while shaking. A complete list of antibodies can be found in **Supplementary file 2**  Antibody information
Genes (11): EZH2, FLT3, GAPDH, H2BC21, HNRNPK, HOXA9, MBD3, MEIS1, PSIP1, RBBP5, STAT5A
